Paper: PMC8127640
Gene lists read by software from the paper's tables and supplementary files (Rummagene). Names were converted to human gene symbols, whatever the organism studied; row order is not kept.

Column: medscimonit-27-e929333.nxml--Gene_symbol
Caption: LUAD (Figure 5). The probes for hub genes that we used are shown in **Table 4**  Hub genes in the Kaplan-Meier plotter database and corresponding probesCAV1TEKSLIT2RHOJDGSXHLFMEIS1PTPRDFOXF1ADRB2
Genes (10): TEK, ADRB2, PTPRD, MEIS1, GPC3, CAV1, SLIT2, FOXF1, HLF, RHOJ
